Paper: PMC11217673
Source: Rummagene, which extracts columns of genes from supplementary tables. Genes are given as human symbols even where the study used another organism, and not in the table's order.

Column: SRT-30-e13774.nxml-TABLE_1-Exposure
Genes (6): OSM, CCL4, KITLG, CST5, TNFSF11, LTA

Column: SRT-30-e13774-s001.docx-0-exposure
Genes (9): CST5, LTA, OSM, S100A12, KITLG, CCL4, TNFSF11, NGF, IL10
